Paper: PMC8724259
Source: Rummagene, which extracts columns of genes from supplementary tables. Genes are given as human symbols even where the study used another organism, and not in the table's order.

Column: DataSheet1.docx-1-Table_S2_Overview_of_the_identified_hepatocellular_carcinoma-associated_circular_RNAs_3
Caption: Click here for additional data file
Genes (8): PCBP1, BAK1, YAP1, RNF38, PDK2, STAT3, TIMP3, DLC1
